Paper: PMC7337508
Source: Rummagene, which extracts columns of genes from supplementary tables. Genes are given as human symbols even where the study used another organism, and not in the table's order.

Column: JCB_201909165_TableS8.docx-0-Promoter
Caption: Plasmids and oligonucleotides used in this study are listed in **Table S8**  lists plasmids used in this study  Click here for additional data file
Genes (6): SPOP EMC4 TRIM3 ERN1 PRC1 PGK1
